Paper: PMC6359381
Gene lists read by software from the paper's tables and supplementary files (Rummagene). Names were converted to human gene symbols, whatever the organism studied; row order is not kept.

Column: sensors-19-00385.nxml--Class_Name
Caption: method. The nine categories which have been considered for supervised ML are included in **Table 2**  The categories, description, and the features used for event classification by support vector machine (SVM)C1C2C3C4C5C6C7C8C9
Genes (7): C2, C3, C4A, C5, C6, C7, C9
